Paper: PMC10121764
Gene lists read by software from the paper's tables and supplementary files (Rummagene). Names were converted to human gene symbols, whatever the organism studied; row order is not kept.

Column: v1.xml-Table-2-Gene
Genes (18): CBL, DNMT3A, ETV6, EZH2, IDH1, IDH2, JAK2, MPL, NPM1, NRAS, PHF6, SETBP1, SF3B1, SRSF2, TET2, TP53, U2AF1, ZRSR2
